Paper: PMC10620281
Source: Rummagene, which extracts columns of genes from supplementary tables. Genes are given as human symbols even where the study used another organism, and not in the table's order.

Column: 432_2023_5317_MOESM1_ESM.docx-0-Gene_Symbol
Caption: Supplementary file1 (DOCX 81 kb)
Genes (8): BANP, DOP1B, LDLRAD4, MTUS1, PDGFRL, RAB3IP, RPH3AL, SMYD3
